Gene lists read by software from the paper's tables and supplementary files (Rummagene). Names were converted to human gene symbols, whatever the organism studied; row order is not kept.

Genes (8): CEP290, OAT, MAK, GUCY2D, RP2, USH2A, TPP1, BEST1
Column: main.nxml--Gene
Caption: in pharmaceutical screening and in the elucidation of new treatment options for retinal diseases (**Table 1**)  Summary of disease causing mutations that have been identified and examined using IPSCs, and whether these disease models have led to drug discovery, gene introduction and discoveryRP2G188RE181KH137L721Lfs722XW316GMAKUSH2AGUCY2DCEP290OATBEST1CLN2

Paper: PMC4477013
